Paper: PMC12781470 (part 3 of 5)
Gene lists read by software from the paper's tables and supplementary files (Rummagene). Names were converted to human gene symbols, whatever the organism studied; row order is not kept.

Column: 13046_2025_3578_MOESM4_ESM.xlsx-Table_S6-Nicolas_CRC_CAF_C2
Genes (378): ACTB, ADAM12, AEBP1, AGR2, AHNAK2, ALDH1A1, ALDH1B1, ANKH, ANTXR1, ANXA1, ANXA2, ANXA4, APBB2, APH1A, APOD, ARF4, ARF5, ARL1, ARL2, ARL2BP, ARL4C, ARL6IP5, ASPN, ATP5F1E, ATP6AP2, ATXN1, BCAT1, BGN, BHLHE41, BICC1, BNC2, BORCS7, C1QTNF3, C1S, C3, CADM1, CALB2, CALU, CANX, CAPG, CAPN2, CAPZB, CARHSP1, CCDC80, CCN5, CCND2, CCNI, CCPG1, CCZ1, CD24, CD55, CD9, CD99, CDC42EP3, CDH11, CDKN2A, CEACAM5, CERCAM, CES1, CETN2, CFI, CHID1, CHPF, CKAP4, CLDN3, CLDN4, CLEC2B, CLIC4, CLU, CMTM3, CNIH1, CNIH3, CNN2, CNTN1, COL10A1, COL11A1, COL12A1, COL16A1, COL1A1, COL1A2, COL3A1, COL5A1, COL5A2, COL6A3, COL8A1, COL8A2, COMP, COPZ2, COX7A2L, CPE, CRABP2, CROCC, CSDE1, CST7, CTHRC1, CTSB, CTSK, CXCL14, CYB5R3, CYBRD1, CYP1B1, DAP, DCBLD1, DCN, DIO2, DPT, DPYSL3, DSG2, DSTN, DUT, EDIL3, EFEMP2, EIF4A2, ELN, ELOB, EMC10, EMILIN1, ENPP1, EPDR1, EPYC, FAM229B, FAM3C, FAP, FBLN1, FBLN2, FBN1, FCGBP, FIBIN, FKBP7, FKBP9, FN1, FNDC1, FOXP1, FST, FSTL1, FXYD3, FXYD6, FZD1, GAA, GALNS, GALNT1, GAS1, GASK1B, GDI2, GJA1, GJB2, GLG1, GLI3, GLO1, GLT8D1, GLT8D2, GOLM1, GOLM2, GPC1, GPNMB, GPX4, GPX8, HCFC1R1, HES1, HHIP, HMCN1, HNMT, HOPX, HSD17B6, HSPG2, HTRA1, HTRA3, IGF2, IGFBP3, IGFBP5, IGFBP6, IGFL2, INHBA, ISLR, ITGA11, ITGB1, ITGB5, ITGBL1, ITLN1, ITM2B, ITM2C, KDELR2, KDELR3, KIAA1217, KRT19, KRTCAP2, LAMB2, LAMP1, LAPTM4A, LGALS1, LGALS4, LMO7, LOXL1, LPP, LRP1, LRP10, LRRC15, LRRC17, LTBP3, LUM, LYZ, MAN1B1, MARCKS, MARVELD1, MATN3, MBOAT2, MDK, MED30, MEOX2, MFAP2, MFAP5, MGP, MGST3, MICU1, MINDY2, MITF, MMP11, MMP13, MMP14, MMP2, MORF4L1, MOXD1, MPC1, MRPL23, MSRB3, MT-ND4L, MT1F, MUC13, MXRA5, MXRA8, NBL1, NDN, NDUFA13, NENF, NET1, NFYB, NHLRC3, NICOL1, NKD2, NOX4, NPDC1, NREP, NRP2, NTM, NUAK1, NUPR1, OCIAD2, OLFML3, OMD, OSBPL9, OSTC, P3H3, P3H4, PALLD, PAM, PAPSS1, PCDH7, PCNP, PCOLCE, PDGFC, PDGFRL, PDLIM2, PDLIM3, PDLIM5, PDLIM7, PERP, PFN2, PIGT, PLAAT3, PLAT, PLPP4, PLS3, PLXDC2, PMP22, PODNL1, POSTN, PPDPF, PPFIBP1, PPIC, PPT1, PRCP, PRELP, PRSS2, PRSS23, PSAP, PTHLH, PTK7, PTTG1IP, PYCR1, RAB23, RAB31, RARRES2, RARS2, RBM3, RCN3, REG4, RERG, RHOA, RHOD, RIN2, RNF144A, RNF187, ROR2, RPL17, RTN4, RUNX1T1, RUNX2, S100A14, S100A16, S100A6, SCUBE2, SCUBE3, SDC1, SDC2, SEC24D, SEMA3C, SERPINF1, SFRP2, SFRP4, SGMS2, SH3BGRL, SH3BGRL3, SH3PXD2A, SHISA2, SLC44A1, SLC6A6, SNX7, SPARC, SPATS2L, SPINK4, SPINT2, SPON1, SSPN, STX7, SULF1, SULF2, SUMO3, SVIL, TACSTD2, TAGLN, TCF4, TENM3, TFF1, TFF2, TFF3, THBS2, TIMP2, TIMP3, TM4SF1, TMBIM4, TMED10, TMED2, TMED3, TMED9, TMEM160, TMEM230, TMEM43, TMEM45A, TMEM98, TMSB10, TNFSF10, TRIL, TSHZ2, TTC3, UBE2E2, UBE2E3, UBL3, VAMP2, VAT1, VCAN, VGLL4, VKORC1, WBP1L, WDR83OS, WIPF1, YIF1A, YWHAQ, ZNF83

Column: 13046_2025_3578_MOESM4_ESM.xlsx-Table_S6-Nicolas_CRC_iCAF_IL1_TNFa_C3
Genes (310): ABRACL, ACSL4, ADM, AGTRAP, AHR, AKR1B1, ALDOA, ANGPTL2, ANGPTL4, ANPEP, ANXA5, AP2S1, APRT, ATOX1, ATP5ME, ATP5MJ, ATP5MK, ATP6V0B, ATP6V0E1, BASP1, BCAT1, BCL2A1, BEST1, BEX3, BID, BIN1, BNIP3, C1orf122, CA12, CBX3, CCDC85B, CCL2, CCL20, CCL3, CCL3L3, CCL4, CCL4L2, CCN4, CD44, CD68, CD82, CEBPB, CHCHD2, CHI3L1, CHIC2, CHST15, CISD2, CLMP, CMIP, CNIH4, COL12A1, COL15A1, COL6A1, COL6A2, COL7A1, COTL1, COX6B1, COX7A2, COX7C, COXFA4L3, CREG1, CSF3, CSTA, CTSB, CTSD, CTSL, CXCL1, CXCL2, CXCL3, CXCL5, CXCL6, CXCL8, CYBA, DAD1, DBI, DCBLD1, DCN, DDIT4, EIF4EBP1, ELOB, ENO1, EVA1A, FADS1, FAM20C, FKBP2, FTH1, FTL, FXYD5, G0S2, GAPDH, GAS1, GBE1, GFPT2, GJA1, GK, GLIS3, GLRX, GLUL, GNAI1, GPX1, GRINA, GSTO1, GYPC, HAS2, HIF1A, HLA-B, HM13, HMGA1, HMOX1, HSD11B1, ICAM1, IER3, IFNGR1, IFT25, IL11, IL1B, IL1R1, IL24, IL32, IL6, IL7R, INHBA, ITGA5, KDELR1, LDHA, LGALS1, LIMK2, LMO4, LPAR1, LTBP1, LYZ, MAP3K5, METTL26, MGST1, MICOS10, MIF, MMD, MME, MMP1, MMP14, MMP2, MMP3, MMP9, MRPL17, MRPL41, MRPL52, MSC, MSX2, MT-CO1, MT-CO2, MT-ND4L, MT1E, MT1F, MT1G, MT1M, MT1X, MT2A, MYDGF, NAA38, NAMPT, NDRG1, NDUFA11, NDUFB11, NDUFV2, NDUFV3, NFKBIA, NICOL1, NINJ1, NNMT, NOP10, NQO1, NRP1, NRP2, OAZ1, P4HA1, P4HB, PDCD5, PDE4DIP, PDGFRA, PDIA4, PDLIM4, PDPN, PFKFB3, PGAM1, PGK1, PHC2, PHLDA1, PHLDA2, PI3, PID1, PKM, PLAU, PLAUR, PLIN2, POLR2L, POMP, PPIF, PRDX4, PRELID1, PRRX1, PSMA2, PSMB10, PSMB9, PSME2, PTGES, PTGS2, RAB13, RABAC1, RASD1, RCAN1, RGS2, RGS3, RIN2, RIPOR3, RND3, RPL27, RPL28, RPL35, RPL36, RPL38, RPL39, RPLP0, RPLP2, RPS10, RPS19, RPS19BP1, RPS21, RPS26, RPS28, RPS3, RRAD, RUNX2, S100A13, S100A6, SAT1, SCG5, SDC4, SDK1, SEC61B, SEC61G, SELENOM, SERINC2, SERPINE1, SGK1, SH3BGRL3, SH3PXD2B, SLC16A3, SLC25A37, SLC2A6, SLC38A5, SLC39A14, SLIRP, SMAD7, SMIM3, SMOX, SNAI2, SNRPD1, SNRPD3, SNRPE, SOD2, SPHK1, SQOR, SQSTM1, SRGN, SSR4, STC1, STEAP1, STEAP2, SUB1, SURF4, TAGLN2, TBCA, TBX3, TFRC, TIMM13, TMEM119, TMEM132A, TMEM158, TMEM205, TMEM208, TMEM256, TMEM258, TMEM45A, TNC, TNFAIP3, TNFAIP6, TNIP1, TOMM7, TPI1, TREM1, TSC22D1, TTYH3, TWIST1, TWIST2, TXN, TYMP, UBA52, UBALD2, UBE2D3, UBE2S, UPP1, UQCC2, UQCR10, UQCRC1, UQCRH, VDAC1, WLS, WNT5A, WTAP, ZFP36L1

Column: 13046_2025_3578_MOESM4_ESM.xlsx-Table_S6-Nicolas_CRC_low_C4
Genes (319): A2M, ABCC4, ACP1, ACTG2, ACVRL1, ADAM19, ADAMDEC1, ADAMTS7, ADAMTS9, ADGRE2, ADGRL3, ADH5, AGPAT2, AGT, AKIP1, AKR1B1, AKR7A2, ALDH1A3, ALKAL2, AMPD3, AOPEP, APCDD1, APLP2, ARHGAP18, ATP2B1, ATP5IF1, ATP9A, BBLN, BDKRB2, BEX3, BMP4, BMP5, BMP7, C1R, CALM1, CAPN7, CARD16, CARHSP1, CASP1, CASP4, CAV1, CAV2, CCDC186, CDC50A, CDS2, CEBPD, CH25H, CHCHD10, CIB2, CIBAR1, CISD1, COCH, COL12A1, COL4A1, COL4A5, COL4A6, COL5A1, COXFA4, CPED1, CSF1, CST1, CST3, CTDSPL, CTNNB1, CTSC, CTSH, CTSK, CTSS, CXCL14, CXCR4, CYGB, DACH1, DDHD1, DENND2B, DHRS7, DIO2, DKK3, DLC1, DLL1, DMKN, ECE1, ECHDC2, ECM1, EDIL3, EDNRB, EFCC1, EFEMP2, EMID1, EMILIN1, ENG, ENHO, EPB41L2, ETS2, F2R, F2RL2, F3, FARP1, FAT4, FBH1, FBN2, FBXO21, FCGRT, FHL1, FHL2, FILIP1L, FKBP10, FOXF1, FOXF2, FOXL1, GCLC, GDE1, GDF15, GDNF, GJA1, GLRX5, GMFG, GPC1, GPC4, GPSM3, GRK5, GRN, GSTM3, GTF2I, GUK1, GULP1, HACD4, HGF, HIPK2, HMGN1, HS6ST1, HS6ST2, HSBP1L1, HSD17B2, HSP90B1, HTRA3, IFI35, IGF2, IGFBP3, IGFBP5, IGFBP7, IL15RA, IL6ST, IL7R, INSC, IRAG1, ISG15, ISLR, ITGA1, ITIH5, ITM2C, JCHAIN, KCNK6, KIAA0930, KIAA1755, KREMEN1, LAMA4, LAMB1, LAMC1, LAMTOR1, LAMTOR2, LDHB, LDLRAD4, LGALS3BP, LGALS9, LIMS1, LMAN2, LRP4, LRRN4CL, LSP1, LTBP2, LTBP4, MAN1C1, MAN2A1, MCTP2, MEST, MFGE8, MGAT5, MGLL, MMD, MME, MMP11, MOXD1, MPG, MPHOSPH6, MPST, MUC12, MYO10, NCAM1, NDUFC2, NEGR1, NES, NID1, NKX2-3, NRG1, NSG1, NUDT3, OAF, OTULINL, PAG1, PALLD, PARK7, PARP1, PARP14, PCDH18, PCSK6, PDGFD, PDGFRA, PDIA6, PDLIM1, PDPN, PDZD2, PFN2, PHACTR2, PHPT1, PITX1, PKIG, PLAAT4, PLAT, PLAU, PLD3, PLEKHH2, PLPP1, PMAIP1, PODN, POMP, PPP1CA, PPP1CC, PPP1R14A, PPP3CA, PRDX2, PRNP, PROCR, PRRC2C, PSD3, PSMB8, PSMB9, PSME1, PSME2, PTCH1, PTGER2, PTGS1, PTN, PTPRE, PTS, PXDN, PYCARD, QKI, RARRES2, RBP1, RBPMS, RCN2, RGS10, RIPOR3, ROBO2, RRBP1, S100A13, SALL1, SAMD11, SCAND1, SDC2, SEMA3A, SEMA4D, SMPDL3A, SNTB1, SOBP, SOCS3, SOX6, SPON2, SPRY4, SPTBN1, SQOR, SSR4, SSRP1, STAT1, STK24, SVEP1, SVIL, TAFA5, TAP1, TAPBP, TCF21, TCF4, TCIM, TFPI, TGFB1, TGFBI, TGFBR2, TGM2, THBD, THSD4, TM4SF1, TMEM119, TMEM123, TMEM176A, TMEM176B, TMEM204, TNFAIP2, TNFSF11, TOP1, TRPA1, TSPAN33, TSPAN4, TTC3, TXNIP, TXNL1, VAMP5, VCAN, VEGFA, VWA5A, WARS1, WFDC1, WLS, WNT2, WNT2B, WNT4, WNT5A, WNT5B, ZEB1, ZNF580

Column: 13046_2025_3578_MOESM4_ESM.xlsx-Table_S6-Nicolas_CRC_CAF_C5
Genes (325): ACAA2, ACTA2, ACTB, ACTG1, ACTN1, ADAM12, ADAMTS6, ADI1, AEBP1, AKAP9, ALDH1B1, ALDH2, AMIGO2, ANKH, ANKS3, ANOS1, ANXA2, APCDD1, APOD, ARL1, ARL2, ARL4C, ASPN, BASP1, BGN, BHLHE41, BNC2, BOK, C1QTNF3, C1orf198, C5orf46, CALD1, CAP1, CAVIN1, CCDC34, CCDC80, CCDC90B, CCN1, CCN2, CD248, CD55, CD99, CDC42EP3, CDH11, CDH2, CDKN2B, CERCAM, CETN2, CHPF, CILP2, CKAP4, CLEC11A, CMTM3, CNN1, CNN2, COL10A1, COL11A1, COL12A1, COL16A1, COL1A1, COL1A2, COL3A1, COL5A1, COL5A2, COL6A3, COL8A1, COL8A2, COMMD6, COMP, COPS7A, COXFA4, CRABP2, CREB3L1, CROCC, CSRP1, CTHRC1, CTSK, CTSZ, CYP1B1, DACT1, DAD1, DAP, DCN, DIO2, DOK5, DPEP1, DPYSL3, DSTN, EFEMP2, EIF1AY, ELN, EMILIN1, ENAH, ENC1, ENPP1, EPSTI1, FAM114A1, FAM229B, FAP, FBLN1, FBLN2, FBN1, FHL3, FIBIN, FKBP14, FKBP7, FKBP9, FLNA, FLNB, FN1, FNDC1, FOXP1, FSCN1, FST, FSTL1, FSTL3, GALNS, GAS6, GASK1B, GIPC1, GJB2, GLIPR2, GLMP, GLT8D1, GLT8D2, GNAI2, GOLM1, GOPC, GPNMB, GPX8, GREM1, GTF2I, GULP1, GXYLT2, HCFC1R1, HDLBP, HHIP, HOPX, HOXB2, HSD17B6, HSPA1A, HSPA1B, HSPA6, HSPG2, HTRA1, HTRA3, IFI27, IFI6, IGFBP3, IGFBP5, IGFBP7, IGFL2, INHBA, ISLR, ITGA11, ITGBL1, ITM2B, JCAD, KDELR3, KIF26B, LAMP5, LAPTM4A, LDOC1, LEF1, LGR4, LIMA1, LIMS2, LMAN1, LMCD1, LMO7, LOX, LOXL1, LRP1, LRRC15, LTBP1, LTBP3, LUM, MAGED1, MARCKS, MARVELD1, MATN3, MDFI, MDK, MFAP2, MFAP5, MGST3, MICU1, MINDY2, MLEC, MMP11, MMP14, MOXD1, MRC2, MSRB3, MT1E, MXRA5, MXRA7, MXRA8, MYH10, MYH9, MYL12A, MYL12B, MYL6, MYL9, MYO1D, NAT9, NBL1, NDUFA12, NDUFC2, NET1, NEXN, NICOL1, NINJ2, NIPSNAP3A, NKTR, NOX4, NRBF2, NRP2, NT5DC2, NTM, NUAK1, NUPR1, OLFML3, OMD, OST4, P3H1, P3H3, P3H4, P4HB, PALLD, PAWR, PCDH7, PDGFC, PDGFRL, PDLIM2, PDLIM3, PDLIM5, PDLIM7, PHF14, PHLDA3, PKDCC, PLAT, PLN, PLPP4, PLXDC2, PODNL1, POSTN, PPIB, PPIC, PPP1R13L, PRICKLE1, PRRX2, PRSS23, PTHLH, PTK7, PTMS, PTTG1IP, PYCR1, RAB31, RARRES2, RBP4, RCN3, RGS2, RPS4Y1, RSRP1, RUNX1T1, RUNX2, S100A10, S100A16, SCARF2, SDC1, SEMA3C, SERPINF1, SERPINH1, SFRP2, SFRP4, SGCD, SH3BGRL, SH3PXD2A, SIRAL2, SLC12A8, SLC39A13, SLC44A1, SLC6A6, SLIT2, SOX4, SPARC, SPATS2L, SRPX2, SSPN, ST6GALNAC5, SULF1, SULF2, SUPT4H1, TAGLN, TAX1BP3, TCEAL4, TGFB3, THBS2, THY1, TIMP2, TIMP3, TMED9, TMEM119, TMEM43, TMEM45A, TMEM98, TMSB10, TMX2, TPM1, TPM2, TRIM59, TRMT112, TSHZ2, TSPAN2, TSPO, TTC3, TUBA1A, TUBB, UNC5B, VCAN, VCL, VKORC1, WNT2, ZBED1

Column: 13046_2025_3578_MOESM4_ESM.xlsx-Table_S6-Nicolas_CRC_iCAF_C6
Genes (469): A4GALT, ABCA1, ABL2, ACO1, ACSL1, ADAM12, ADAMTS5, ADD3, ADM, AEBP1, AGPAT4, AGR2, AHCYL1, ANGPTL2, ANTXR1, ANXA7, APOD, APOE, AQP3, ARF4, ARF5, ARID5B, ARIH1, ARL4A, ARL6IP1, ARSG, ASPH, ATF3, ATOX1, ATP6AP2, ATP6V0E1, B4GALT1, BACC1, BAMBI, BCAT1, BEST1, BGN, BICC1, BMP1, BMP2, BNC2, BNIP3L, BPGM, BRD2, BTG2, BTG3, C11orf96, C1S, C3, C5orf15, C6orf62, CA12, CAB39, CALR, CALU, CANX, CAPG, CBX6, CCL3, CCN5, CCNL1, CD68, CEACAM5, CEBPB, CEBPD, CFI, CHD3, CHI3L1, CHI3L2, CHIC2, CHMP1B, CHMP2B, CHST11, CIRBP, CITED2, CKLF, CKS2, CLDN3, CLDN4, CLMP, CLU, CMTM3, COL10A1, COL11A1, COL15A1, COL3A1, COL5A2, COQ10B, CPE, CPXM1, CSDE1, CSGALNACT1, CSRNP1, CSTA, CTHRC1, CTNNB1, CTSB, CTSD, CTSK, CTSO, CXCL1, CXCL12, CXCL13, CXCL2, CXCL5, CXCL6, CYP1B1, CYP27A1, DAXX, DCBLD1, DCN, DDIT4, DDR2, DDX3X, DDX5, DHRS4, DIO2, DNAJA1, DNAJB11, DNAJB9, DNAJC3, DPP7, DPYSL3, DSEL, DSG2, DUSP1, DUSP10, DUT, DYRK3, EDNRA, EFEMP1, EGR1, EGR3, EIF2S3, EIF4A2, EIF4A3, ELF3, EMP1, EMP2, ENPP2, EPAS1, EPYC, ETF1, ETS2, EVA1A, EVI2A, FAM133B, FAM20A, FAM20C, FAM3C, FAM53C, FAP, FBLN1, FBLN2, FBN1, FBXO32, FCGBP, FCGRT, FGF7, FIBIN, FKBP9, FNDC1, FNIP1, FOS, FOSB, FOXP1, FRMD6, FSTL1, FTH1, FTL, FUT8, FXYD3, FYN, G0S2, GABARAPL1, GALNS, GAS1, GEM, GFPT2, GGT5, GJA1, GJB2, GK, GLMP, GLO1, GLT8D2, GLUL, GPC6, GPNMB, GPX1, GRAMD1A, GTF2B, GUCY1A1, H2AX, H3-3B, HAS1, HBP1, HEPH, HERPUD1, HES1, HEXB, HEXIM1, HIF1A, HILPDA, HNRNPA0, HNRNPH1, HNRNPU, HOMER1, HOXC9, HPCAL1, HSD11B1, HTRA1, HTRA3, ID1, ID2, IER2, IER3, IFNGR1, IGF2BP2, IGFBP4, IGFL2, IL13RA1, IL7R, INHBA, INSIG1, INTS6, IRS2, ITLN1, JUN, JUNB, JUND, KIAA0930, KIAA1217, KLF4, KLF9, KLRD1, KPNA2, KRT19, LAPTM4A, LEPROT, LGALS4, LMAN2, LMNA, LOXL1, LPAR1, LRRC15, LTBP1, LUM, LYZ, MACROH2A1, MAGEH1, MAP1LC3B, MARCKSL1, MCL1, MFAP2, MIDN, MIF, MITF, MLF1, MMP1, MMP13, MMP14, MMP2, MMP3, MORF4L1, MORF4L2, MT1F, MT1X, MUC13, MUC5B, MXRA5, MYADM, NALF1, NAMPT, NDN, NDRG1, NEK6, NFATC1, NFKBIZ, NICOL1, NNMT, NPM1, NPTX2, NR4A1, NR4A2, NR4A3, NUFIP2, OLFML3, OSBPL8, OSER1, OSTC, P4HA1, PABPC1, PAPPA, PAPSS1, PCDH7, PCOLCE, PDGFRA, PDIA4, PDIA6, PDPN, PDZRN3, PERP, PFKFB3, PHGR1, PHLDA1, PIM2, PIP4P2, PLAU, PLAUR, PLEKHA5, PLK2, PLK3, PLPP3, PLPP4, PLTP, PMP22, PNRC1, PODNL1, POLR2A, PPP1CB, PPP3CA, PRCP, PRKAR1A, PRKRA, PRR16, PRRX1, PRRX2, PRSS2, PSD3, PTGES, PTK7, PTPRG, PTPRN, RAB1A, RAB27A, RAB31, RAB4A, RAI14, RARRES2, RBBP4, RBBP6, RCL1, RCN2, REG4, RETREG1, RGS2, RGS3, RHOB, RHOBTB3, RIN2, RLF, RNF144A, RNF24, RPL17, RPN1, RUNX2, S100A16, SARAF, SAT1, SCARA3, SCARA5, SCUBE3, SDC1, SDCBP, SEMA5A, SERPINA1, SERPINB5, SERPINF1, SERTAD1, SESTD1, SEZ6L2, SFPQ, SFRP2, SGIP1, SH3BP5, SH3PXD2B, SHC1, SIPA1L1, SKIL, SLC16A10, SLC16A3, SLC25A33, SLC25A37, SLC25A44, SLC39A1, SLC39A14, SLC39A8, SLC3A2, SLC44A1, SLC6A6, SLC7A7, SMOX, SNAI1, SNAI2, SNX10, SNX3, SOCS3, SOD2, SOX11, SPCS2, SPG21, SPINK4, SPOCK1, SRSF2, SRSF3, STEAP1, STEAP2, STK17A, STK17B, SUMO3, SUSD6, SYAP1, TACSTD2, TCEAL9, TCIM, TFAP2C, TFF1, TFF2, TFF3, TFRC, THBS2, TIMP2, TIPARP, TMED10, TMED2, TMEM123, TMEM132A, TMEM165, TMEM205, TMEM256, TMEM263, TMEM45A, TMEM50A, TMEM50B, TMEM9, TNFAIP6, TNFRSF21, TNFSF11, TOB1, TPST1, TRPS1, TSC22D1, TSC22D3, TSPAN9, TTC3, TUBB4B, TWIST1, UAP1, UBE2D1, UBE2E3, UBE2S, UBL3, UGDH, VAPA, VCAM1, VGLL4, WBP1L, WDR86, WFDC2, WIPI1, WNT2, WNT5A, WTAP, XBP1, ZFAND5, ZFAND6, ZFP36L1, ZNF331

Column: 13046_2025_3578_MOESM4_ESM.xlsx-Table_S6-Nicolas_CRC_iCAF_C7
Genes (1215): ABCA1, ABCC1, ABCF1, ABHD2, ABHD5, ABI1, ABI3BP, ABL2, ACADVL, ACLY, ACO1, ACSL4, ACTG1, ACVR1B, ADAM12, ADAM17, ADAMTS16, ADAMTS9, ADORA2B, ADRM1, ADSS2, AFAP1, AFDN, AFF4, AGFG1, AGO2, AGR2, AHCYL1, AHNAK, AK1, AK2, AK4, AK6, AKAP13, AKIRIN1, ALCAM, ALDH1A2, ALDH1A3, ALKBH5, AMD1, ANGPTL4, ANKLE2, ANKRD28, ANXA1, ANXA2, APLP2, APOE, APPL1, ARAP2, ARC, ARF6, ARFGAP1, ARFGAP3, ARHGAP21, ARHGAP29, ARHGAP5, ARID5B, ARL13B, ARL4C, ARL4D, ARL5A, ARL8A, ARMC8, ARPC5L, ARSI, ARSJ, ASAP2, ASB1, ASB6, ASPHD1, ASS1, ATF4, ATF7IP2, ATP11A, ATP13A3, ATP1A1, ATP1B1, ATP2A2, ATP2B1, ATP2B4, ATP6V0B, ATP6V0E1, ATXN10, ATXN7, B4GALT1, B4GALT4, B4GALT5, BACE2, BACH1, BAG1, BAIAP2, BAK1, BASP1, BAZ1A, BCAR3, BCAT1, BCCIP, BCHE, BCR, BDKRB1, BID, BIN3, BIRC3, BLOC1S2, BMP2, BMPER, BNIP3, BRI3, BTF3, BTG3, BZW1, C11orf96, C1GALT1, C1QBP, C1QTNF1, C1orf21, C3, C3orf52, C6orf132, C7, CA12, CACNA2D1, CACNB4, CACUL1, CALB2, CALM2, CAMK2D, CAMSAP2, CAPG, CAPN2, CAPZA2, CASK, CASP4, CAV1, CAV2, CBFB, CBLB, CCDC47, CCDC71L, CCDC80, CCDC86, CCL2, CCN4, CCNK, CCT2, CCT5, CD200, CD320, CD44, CD47, CD55, CD59, CD9, CDC42EP2, CDH2, CDK6, CDK7, CDKN1A, CDV3, CEBPB, CELF1, CELF2, CENPT, CENPW, CFB, CFI, CFLAR, CHCHD2, CHCHD3, CHD1, CHD2, CHI3L1, CHIC2, CHID1, CHMP2B, CHMP4B, CHRDL1, CILP, CILP2, CKAP4, CLCF1, CLDN1, CLIC4, CLINT1, CLIP1, CLMP, CLPTM1L, CLTB, CLU, CLUH, CMC2, CMSS1, CNIH1, COA4, COA6, COL14A1, COL1A1, COL27A1, COL3A1, COL8A1, COLEC12, COPRS, COPS8, COPZ2, CORO1C, CPE, CPXM1, CRABP2, CREB3L2, CREB5, CRY1, CSNK1A1, CSNK1D, CSNK1E, CSNK1G2, CSRNP1, CST3, CTNNAL1, CTSH, CTSL, CUX1, CXADR, CXCL12, CXCL2, CXCL3, CXCL8, CYCS, CYP1B1, CYRIB, CYSTM1, DAB2, DAPK1, DAXX, DCAF6, DCBLD2, DCLK1, DCTPP1, DCUN1D5, DDAH1, DDIT4, DDX21, DDX24, DDX3X, DENND5A, DES, DEXI, DGKH, DHX15, DIAPH1, DIRAS1, DKC1, DKK1, DLST, DMKN, DNAJC1, DNAJC2, DNAL1, DOK5, DOT1L, DPM1, DPP4, DPYSL3, DRAM1, DRAP1, DRC11, DSC3, DSE, DSG2, DST, DTNA, DUSP14, DUSP2, DUSP23, DUSP5, E2F4, EAF1, EBNA1BP2, EEA1, EEF1A1, EEF1B2, EFEMP1, EFHD2, EGFL6, EGFR, EGLN1, EHD1, EHD4, EIF1, EIF1AX, EIF1B, EIF3A, EIF3B, EIF3J, EIF3L, EIF3M, EIF4A1, EIF4B, EIF4E, EIF4G1, EIF4H, EIF5A, EIF5A2, EIF5B, ELF1, ELK3, ELL2, ELN, ELOA, ELOVL5, EMC6, EMC8, EMD, EMP1, ENO1, EPCAM, EPHB2, ERN1, ERRFI1, ESYT2, ETF1, ETNK1, EVA1C, EVI5, EXOSC4, EXOSC6, EXT1, EZR, F3, FABP5, FAH, FAM107B, FAM110C, FAM177A1, FAM180A, FAM20A, FAM20B, FAM241A, FARP2, FAS, FBL, FBLN1, FCGRT, FDX1, FGF7, FGFR1, FGFRL1, FHL2, FKBP11, FKBP1A, FKBP5, FLII, FLNB, FLNC, FNBP4, FNDC3B, FNDC4, FNIP2, FOSL1, FOXO3, FRAS1, FRMD6, FST, FSTL3, FTSJ1, FUNDC2, FXYD5, FYN, G3BP1, GADD45A, GAK, GAL, GALNT1, GALNT10, GALNT2, GAR1, GART, GAS6, GATA6, GATAD2A, GCH1, GCLM, GCSH, GFPT2, GJA1, GLIS3, GLRX3, GLS, GMFB, GNG12, GNG5, GNL2, GNL3, GOLGA4, GOLM1, GPATCH4, GPC1, GPC3, GPC6, GPNMB, GPR176, GPRC5A, GPRC5B, GPSM1, GRAMD1A, GRPEL1, GSPT1, GSTO1, GTPBP4, GYPC, HAS1, HBEGF, HDAC7, HDGF, HEG1, HGS, HIF1A, HILPDA, HINT1, HIPK1, HIPK2, HIVEP1, HIVEP2, HIVEP3, HK1, HK2, HMGA1, HMOX2, HNRNPA0, HNRNPA1, HNRNPA2B1, HNRNPAB, HNRNPDL, HNRNPH1, HOMER1, HOMER3, HP, HS2ST1, HSF1, HSPA12A, HSPA9, HSPB6, HSPB8, HSPD1, HTRA1, HUWE1, HYCC1, ICAM1, IER3, IFNAR2, IFNGR2, IFRD2, IFT57, IGF1, IGF2BP2, IGFBP2, IGFBP3, IGFBP4, IL18, IL1R1, IL33R, IL6, IL6R, IL6ST, ILF2, IMP3, IMP4, INHBA, INPP1, IPO5, IPO7, IRAK1, IRF2BP2, ITGA5, ITGAV, ITGB5, ITPKC, ITPR3, ITPRIP, JAK1, JOSD1, JPT1, JUND, KCNC4, KCNK1, KCTD9, KDELR2, KDM6B, KDM7A, KIF1B, KIF21A, KIFC3, KLF16, KLF2, KLF3, KLF4, KLF5, KLF6, KLF9, KLHL21, KPNA3, KPNA4, KPNA6, KPNB1, KRAS, KRT18, KRT19, KRT7, KRT8, KTN1, LARP1, LARP6, LCN2, LDHA, LDLR, LENG8, LETM1, LGALS3, LHFPL2, LIF, LIMA1, LMAN1, LMCD1, LMNA, LOX, LOXL1, LRFN5, LRP1, LRRC41, LRRC59, LRRC8A, LRRFIP1, LRRFIP2, LSAMP, LSR, LSS, LTBP2, LTBP3, LTC4S, LTV1, LXN, LY6E, LYAR, LYRM4, MAFF, MAFG, MAN1A1, MAP1B, MAP2K3, MAP3K8, MAP4K4, MAP7D1, MAPK1, MAPK6, MAPKAPK2, MAPRE1, MARCHF3, MARCKSL1, MARK3, MAST4, MAT2A, MBD4, MBNL2, MCFD2, MCL1, MCUB, MDK, MED10, MED13L, MED27, MEDAG, MEST, METAP2, METRNL, MFAP4, MFHAS1, MFSD1, MFSD2A, MGAT2, MGP, MGST1, MLF1, MLLT1, MLXIP, MMP19, MMP2, MMP23B, MORF4L2, MPC2, MPRIP, MPZL1, MRGPRF, MRPL12, MRPL17, MRPL32, MRPL36, MRPS12, MRTO4, MSANTD3, MSC, MSLN, MSN, MT-ND1, MT1A, MT1E, MT1M, MT1X, MT2A, MTCH1, MTDH, MTHFD1L, MTRF1L, MTSS1, MUC5B, MXRA5, MYADM, MYH10, MYO9B, MYOF, MYRF, NAA15, NAA20, NAA50, NABP1, NACA, NACC1, NAMPT, NANS, NAP1L1, NAV1, NAV3, NBPF14, NDRG1, NEK6, NEU1, NFATC1, NFATC2, NFIB, NFIX, NFKB1, NFKBIA, NFKBIB, NFKBIE, NFKBIZ, NGF, NGFR, NHSL2, NHSL3, NIBAN2, NIFK, NINJ1, NKX3-1, NMB, NME1, NNMT, NOLC1, NOP16, NOP56, NOP58, NOPCHAP1, NPAS2, NPC2, NPDC1, NPM1, NPW, NR4A2, NR4A3, NRIP1, NRP2, NT5E, NUCB2, NUCLEOLIN, NUDT11, NUDT14, NUMBL, NXT1, OAF, OCIAD2, ODC1, OGN, OGT, OLFML3, ORMDL3, OSMR, OTUD4, OXSR1, PABPC1, PABPC4, PABPN1, PACSIN2, PAICS, PAK2, PANX1, PAPPA, PAPSS2, PAWR, PCGF5, PCOLCE2, PCSK1N, PDCD5, PDE4DIP, PDGFD, PDGFRL, PDLIM1, PDLIM3, PDLIM4, PDLIM5, PDPN, PDXK, PEA15, PEAK1, PFDN2, PFKP, PGAM1, PGM1, PGM3, PHF20, PHLDA2, PHTF2, PI3, PICALM, PIEZO1, PIEZO2, PIK3CD, PIM1, PIM3, PIP5K1A, PITHD1, PITPNA, PLA2G2A, PLAAT3, PLAGL1, PLAUR, PLEC, PLEKHM2, PLIN2, PLK3, PLOD2, PLP2, PLTP, PMPCA, PNN, PNO1, PNP, PNPLA8, PNRC1, PNRC2, PODN, POLR1C, PPIF, PPP1R14B, PPP1R15B, PPP2CB, PPP3CC, PPP4R2, PPTC7, PRDX1, PRDX6, PRELID1, PRELID3B, PRG4, PRICKLE2, PRKCI, PRNP, PROCR, PROS1, PRPF19, PRPS1, PRRC2C, PRSS3, PRXL2C, PSAP, PSMD1, PSMD11, PSMD12, PSMD3, PSME4, PTGDS, PTGER2, PTGER3, PTGFRN, PTGIS, PTGS1, PTGS2, PTK2B, PTP4A1, PTPN1, PTPRF, PTRH2, PTX3, PUM1, PWP1, PXDC1, PXN, PYGL, PYURF, QSOX1, RAB11FIP5, RAB21, RAB32, RAB7A, RAB8B, RABEP1, RABGEF1, RABGGTB, RAC3, RACK1, RAD54L2, RAF1, RALA, RALGDS, RALGPS2, RAMP1, RAMP2, RAN, RAPH1, RARRES1, RASA2, RASAL2, RASSF8, RBBP8, RBM25, RBM8A, RBMS1, RCAN1, RDH10, REL, RELB, RELT, RFLNA, RFX2, RGCC, RGS4, RHEB, RHOD, RHOG, RHOU, RIN1, RIOK3, RIPK2, RIPOR1, RLF, RNASET2, RNF126, RNF145, RNF149, RNF19B, RNF4, RNPS1, ROR1, ROR2, RPIA, RPL10A, RPL11, RPL12, RPL13, RPL13A, RPL14, RPL15, RPL18, RPL18A, RPL19, RPL21, RPL22, RPL22L1, RPL23, RPL23A, RPL24, RPL26, RPL27, RPL27A, RPL28, RPL29, RPL3, RPL30, RPL31, RPL32, RPL35A, RPL37, RPL37A, RPL4, RPL5, RPL6, RPL7, RPL7A, RPL8, RPL9, RPLP0, RPLP1, RPS11, RPS12, RPS13, RPS14, RPS16, RPS17, RPS18, RPS2, RPS20, RPS23, RPS24, RPS25, RPS26, RPS27A, RPS3, RPS3A, RPS4X, RPS5, RPS6, RPS6KA3, RPS7, RPS8, RPS9, RPSA, RRAGC, RRAS2, RRP1, RRP12, RRP15, RRP1B, RSL1D1, RSPO3, RTN4, RUNX1, RXRA, RYBP, S100A10, S100A11, S100A16, S100P, SACK1G, SACK1H, SAMD4A, SAMD4B, SAMD8, SAT1, SBSN, SCAF4, SCARF2, SCG2, SCML1, SCYL1, SDC4, SDCBP, SEC13, SEC14L1, SEC24A, SEC61A1, SEC61B, SEH1L, SELENOK, SELENOP, SEMA3B, SEMA3C, SEMA3D, SERBP1, SERP1, SERPINB2, SERPINB8, SERPINE1, SERPINE2, SERTAD2, SET, SEZ6L2, SF1, SFPQ, SFRP1, SFT2D1, SGK1, SGMS2, SH3BGRL3, SH3BP5, SH3D19, SH3GLB1, SHB, SHC1, SHISAL1, SIRPA, SLC12A8, SLC16A1, SLC16A2, SLC19A2, SLC20A1, SLC22A3, SLC25A33, SLC25A37, SLC25A6, SLC2A1, SLC2A3, SLC35E4, SLC35G2, SLC39A10, SLC39A14, SLC39A8, SLC41A2, SLC43A2, SLC43A3, SLC49A3, SLC4A7, SLC7A1, SLC7A2, SLC7A5, SLC7A8, SLCO4A1, SLIT3, SLK, SLPI, SLX9, SMAD3, SMARCA1, SMCO4, SMG1, SMOC2, SMOX, SMS, SNAPC1, SNRPA1, SNRPB, SNRPD1, SNU13, SNX21, SNX24, SNX5, SNX9, SOAT1, SOD2, SPAG9, SPARC, SPARCL1, SPATA2L, SPCS3, SPHK1, SPON1, SPRY2, SPSB1, SPTAN1, SPTSSA, SQLE, SQOR, SQSTM1, SRGAP1, SRI, SRM, SRP19, SRPK1, SRPX, SRSF11, SRSF2, SRSF5, SS18L2, SSC5D, ST3GAL1, STEAP1, STK17B, STK40, STRAP, STX4, STXBP6, SUB1, SUGP2, SULF2, SULT1A1, SUN1, SUSD6, SVEP1, SYNCRIP, SYNJ2, TAF13, TAF1D, TAF9, TCEAL2, TCERG1, TENT5A, TEX10, TFF2, TFG, TFPI2, TFRC, TGIF1, TGM2, THAP2, THBS1, THBS2, THBS3, TIMM8A, TIMP1, TIPE3, TJP1, TJP2, TLCD3A, TLNRD1, TM2D2, TM4SF1, TMBIM1, TMED5, TMEM115, TMEM147, TMEM14B, TMEM158, TMEM165, TMEM176A, TMEM43, TMEM51, TMEM70, TMOD3, TMT1A, TMX4, TNFAIP2, TNFAIP3, TNFAIP6, TNFAIP8, TNFRSF10B, TNFRSF12A, TNFRSF1A, TNFRSF21, TNFRSF8, TNKS2, TOMM20, TOMM40, TOP1, TOR1AIP2, TP53BP2, TP53RK, TPBG, TPD52L1, TPI1, TPM3, TPT1, TRABD, TRAF3, TRAF3IP2, TRAF4, TRIM44, TRIO, TRIP12, TRMT10C, TSC22D2, TSLP, TSPAN5, TSR1, TSTD1, TTL, TUBA1B, TUBA1C, TUBB, TUBB2A, TUBB4B, TUBB6, TWIST2, TXLNG, TXN, TXNRD1, UAP1, UBE2D1, UBE2F, UBE2G2, UBE2I, UBE2K, UBE2L3, UBE2N, UBE2R2, UBE2Z, UBE3A, UBQLN1, UCHL3, UCK2, UFM1, UGCG, UGDH, UGP2, UQCRFS1, USP12, USP14, USP36, USP53, UTP4, VAMP8, VAPA, VCAM1, VCP, VDAC2, VEGFA, VEGFC, VGLL3, VIM, VPS37B, WBP11, WDR26, WDR36, WDR43, WIPI2, WSB1, WT1, WTAP, WWTR1, YBX1, YES1, YKT6, YWHAE, YWHAG, YWHAZ, ZBTB43, ZBTB7A, ZC3H12A, ZC3H15, ZDHHC9, ZEB2, ZFAND3, ZFAND5, ZNF267, ZNF469, ZNF593, ZNF655, ZNF800, ZNFX1, ZPR1, ZSWIM6

Column: 13046_2025_3578_MOESM4_ESM.xlsx-Table_S6-Nicolas_CRC_CAF_C8
Genes (718): ABCA1, ABHD5, ABL2, ABRACL, ACSL1, ACTG1, ADAM10, ADAMTS1, ADAMTS2, ADAMTS5, ADD3, ADM, AEBP1, AGPAT4, AHCY, AK2, AK6, AKAP9, AKT1S1, ALG3, ALPL, ANGPTL2, ANP32B, ANTXR1, AP2S1, APH1A, APMAP, APOD, APOE, ARF1, ARL4C, ARL4D, ASB1, ASPH, ATF3, ATF4, ATP5PD, ATP6V1B2, BAG3, BAIAP2, BAMBI, BASP1, BAZ1A, BCAT1, BDH2, BGN, BHLHE41, BICC1, BIN1, BMP1, BNC2, BNIP3L, BOD1, BRD2, BRI3, BTG1, BTG2, C11orf96, C12orf57, C1QTNF6, C1R, C1S, C3, C5orf46, CA12, CAB39, CACYBP, CALM1, CALR, CAMK2N1, CAPZB, CARD19, CARS2, CASK, CBX4, CCDC34, CCDC80, CCL11, CCN1, CCN2, CCNG1, CCNI, CCNL1, CD276, CD63, CD82, CD83, CDC40, CDC42EP3, CDH11, CDK4, CDK5RAP3, CDKL5, CDKN1C, CDKN2AIP, CEBPB, CELF1, CERS4, CFAP36, CFDP1, CHD3, CHI3L1, CHI3L2, CHORDC1, CHST12, CIBAR1, CITED2, CKS2, CLEC11A, CLEC2B, CLK1, CLMP, CLOCK, CLPTM1, CMC1, CMTM3, CNN2, CNPY3, COL11A1, COL15A1, COL16A1, COL1A1, COL1A2, COL3A1, COL5A1, COL5A2, COL6A1, COL6A2, COL7A1, COPZ1, CPE, CPXM1, CRABP2, CREB3L1, CREG1, CSTA, CTDNEP1, CTHRC1, CTSB, CTSF, CTSK, CXCL12, CXCL13, CXCL2, CXCL3, CXCL5, CYGB, CYLD, CYP1B1, DBI, DCN, DCTD, DDIT3, DDIT4, DDR2, DDX27, DDX3Y, DEMA1, DESI2, DNAJA1, DNAJB1, DNAJB4, DNAJC1, DNAJC12, DNAJC7, DNAL4, DNPEP, DNPH1, DPH5, DPT, DPYSL3, DSC3, DSEL, DUSP1, EBPL, EEF1A1, EEF1B2, EEF2, EFEMP1, EFNB1, EGR1, EGR3, EIF1, EIF1AY, EIF3F, EIF4A2, EIF4A3, EIF4B, EIF4H, EIF5, ELK1, ELL2, EMILIN1, EMP2, ENPP2, EPSTI1, ERGIC3, ERRFI1, EVA1A, EVI2A, FABP1, FAM133B, FAM13A, FAM20A, FAM20C, FAP, FBLN1, FBLN2, FBXO32, FGF7, FGFR1, FKBP10, FKBP11, FLRT2, FMO1, FMOD, FNDC1, FNIP1, FOS, FOSB, FSCN1, FTH1, FTL, FUS, FXYD5, FYN, FZD7, G6PC3, GADD45A, GADD45B, GALM, GALNS, GAS1, GDI1, GEM, GFPT2, GGT5, GJA1, GJB2, GLIS3, GLT8D2, GLUL, GNAI2, GNPTG, GOLM1, GON4L, GPANK1, GPC6, GPM6B, GPR68, GPX1, GPX7, GSTM4, GUCY1A1, H2AX, H2BC5, H3-3B, H4C3, HCK, HEBP1, HECA, HERPUD1, HES1, HEXIM1, HIGD2A, HILPDA, HLA-A, HLA-B, HMOX1, HNMT, HNRNPA0, HS6ST1, HSD11B1, HSP90AA1, HSP90AB1, HSPA1A, HSPA1B, HSPA5, HSPA6, HSPA8, HSPB1, HSPD1, HSPE1, HSPH1, HTRA1, HTRA3, ID1, ID2, IER2, IER3, IER5, IER5L, IFFO1, IFRD1, IL15RA, IL1R1, IL27RA, IL7R, INHBA, INTS6, IRF1, IRS2, ITM2C, ITPRIP, JAM2, JCAD, JTB, JUN, JUNB, JUND, KDELR1, KDM5A, KDSR, KHDRBS1, KLF2, KLF4, KLF5, KLF6, KLHDC3, KLRD1, LAMB1, LAMP2, LGALS1, LGALS3, LGI2, LHFPL2, LIMK2, LMAN1, LMO4, LMO7, LPAR1, LRP1, LRRC15, LUC7L, LUM, LY6E, LYN, M6PR, MAF, MAFB, MAFF, MAP3K8, MAP4K4, MDFI, MDFIC, MDK, MED8, MEIS1, MFAP2, MIA3, MINDY2, MLXIP, MMP14, MMP2, MMP9, MPDU1, MRC2, MRPL11, MRPL18, MRPL21, MRPL55, MRPS2, MRPS7, MSRB2, MSX1, MSX2, MT1E, MT1F, MT1G, MT1M, MT1X, MT2A, MXRA5, MXRA7, MXRA8, MYC, MYCBP2, MYL6B, MYLIP, NACA, NAMPT, NBL1, NCKAP5L, NCOR2, NDN, NDRG1, NDUFB6, NDUFC2, NDUFS5, NEU1, NFATC1, NFKBIA, NFKBIZ, NHSL2, NIPBL, NLGN4X, NME7, NNMT, NOP2, NOP53, NOTCH3, NPM1, NPTX2, NPTXR, NR4A1, NR4A2, NRP2, NUFIP2, NUPR1, NXF1, NXN, ODF2L, OLFM2, ORAI3, OSBPL5, OSBPL8, OSTC, P4HA1, P4HB, PCOLCE, PCSK5, PDCD5, PDE4DIP, PDGFRA, PDGFRB, PDGFRL, PDPN, PEF1, PEX2, PFKFB3, PGD, PHC2, PHLDA3, PIGP, PLAUR, PLEKHA5, PLK2, PLK3, PLOD2, PLPP3, PLPPR2, PLTP, PLXDC2, PNN, PNRC1, PNRC2, PODNL1, POLE4, POLR1D, POLR1F, POLR1H, POLR2J3, POSTN, POU2F2, PPFIA2, PPIB, PPIF, PPP1R10, PPP1R11, PPP1R15A, PPP4R2, PREB, PRELID1, PRRX1, PSMB4, PSMB8, PSMG2, PTGDR, PTGDS, PTGES, PTGR1, PTGS2, PTH1R, PTPA, PTPRN, PYCARD, PYCR2, QPRT, RAB13, RAB31, RAB3GAP2, RACK1, RAI14, RARRES2, RASD1, RBIS, RBMX2, RCAN1, RCL1, RCN3, REL, RGMB, RGS16, RGS2, RGS3, RHOB, RHOBTB3, RND3, RNF130, RNF146, RNF24, RNF7, RO60, ROBO3, ROR2, RPL10, RPL10A, RPL11, RPL13A, RPL14, RPL15, RPL19, RPL22, RPL23, RPL23A, RPL24, RPL26, RPL27, RPL27A, RPL28, RPL29, RPL30, RPL31, RPL36A, RPL37, RPL37A, RPL38, RPL4, RPL5, RPL6, RPL7A, RPL9, RPLP0, RPLP2, RPS11, RPS12, RPS13, RPS14, RPS16, RPS17, RPS18, RPS19, RPS2, RPS20, RPS23, RPS24, RPS25, RPS27A, RPS3, RPS3A, RPS4Y1, RPS6, RPS9, RPSA, RRAD, RSRP1, RUNX2, S100A16, SAP18, SAT1, SCARA5, SDC1, SDF2, SEC11A, SELENON, SERPINE1, SERPINF1, SERPING1, SERPINH1, SERTAD1, SESN2, SEZ6L2, SF3B4, SFRP2, SGK1, SH3BP5, SH3PXD2A, SH3PXD2B, SHC1, SHISA5, SIPA1L1, SLC16A3, SLC1A3, SLC20A1, SLC25A37, SLC35B1, SLC38A5, SLC39A14, SLC44A1, SLC7A7, SLIT2, SMARCA2, SMARCD3, SMCHD1, SMIM3, SNAI1, SOCS1, SOD2, SOX4, SPATS2, SPHK1, SPOCK1, SPON2, SPOP, SPPL3, SPR, SQSTM1, SRPRB, SRPX2, SRSF11, SRSF3, SRSF4, SRSF7, SRSF9, SSH1, SSPN, SSR2, SSR3, ST3GAL4, STEAP1, STEAP2, STK17B, STMN3, SULF2, SUMO3, SUPT4H1, SURF4, SVIL, SWAP70, SYNDIG1, SYS1, TAF1D, TAP2, TBC1D1, TBK1, TBX3, TCF25, TCF7, TCP1, TDO2, TFRC, TGFB1, TGFB3, TGFBR1, THBS2, TIFA, TIMM9, TMBIM4, TMBIM6, TMEM101, TMEM119, TMEM123, TMEM150C, TMEM176A, TMEM205, TMEM248, TMEM45A, TMEM98, TNFAIP2, TNFAIP3, TNFAIP6, TNFAIP8, TNFSF10, TNFSF9, TNRC6B, TPBG, TPI1, TPP1, TPST1, TPT1, TRA2B, TRAF3IP2, TREM1, TRIM56, TRPS1, TSC22D1, TSHZ2, TSPAN11, TSPAN18, TSPAN31, TSPAN5, TSPAN9, TSPYL2, TUBB4B, TWIST1, TWIST2, TXLNA, UBA52, UBAC2, UBB, UBC, UBE2H, UBE2L6, UBE2S, UBE3A, UNC5B, UQCRH, USE1, VDR, VPS51, VSTM4, WDR5, WDR86, WEE1, WFDC2, WNT2, WTAP, XAF1, YME1L1, ZBED1, ZFAND2A, ZFP36, ZNF277, ZNF281, ZNF503, ZNF622, ZNHIT3, ZSWIM7
